Paper: PMC13728466
Gene lists read by software from the paper's tables and supplementary files (Rummagene). Names were converted to human gene symbols, whatever the organism studied; row order is not kept.

Column: CAM4-15-e72465-s009.docx-0-Supplementary_Table_S1_Regression_coefficients_and_TCGA-derived_standardization_parameters_of_the_11-gene_riskScore_model; CAM4-15-e72465-s009.docx-1-Supplementary_Table_S2_Bootstrap_stability_of_the_final_11-gene_prognostic_signature_in_the_TCGA-BRCA_development_cohort
Genes (11): APOA5, CEL, CYP2D6, CYP3A43, FABP7, GUCY2D, PGK1, PLA2G1B, QPRT, ST6GALNAC4, ST6GALNAC6
